Source: Rummagene, which extracts columns of genes from supplementary tables. Genes are given as human symbols even where the study used another organism, and not in the table's order.

Genes (1574): ETV3, PMPCA, CPOX, ZNF98, MRGBP, TTLL6, EDARADD, ZNF471, FANCL, SUPT20H, CAVIN1, PROK1, LDLRAD4, DUSP1, ATAD3B, WNT2B, ASPRV1, DACH1, IFT46, ARPC5L, KIF1A, TNS2, DEPDC4, TRAF2, ERGIC1, CPSF1, PUS3, ATF1, TCAF2, NFYA, RFXAP, SLC24A2, P4HB, FLG2, PRPF4, PASK, CDKN1C, HRH2, PPP1R3C, TMED5, LRRC14, CPM, CYSLTR2, PHKA1, S100A4, FGFR4, ABCC11, CCDC137, CDNF, IGFN1, NLRP2, ABLIM2, CBLN4, SPTBN2, TEPSIN, PCBP3, WDR5, PIP5KL1, FAM193B, PATL2, CHTOP, PTX3, RAB14, SPDL1, FAM171A2, GCFC2, RFX5, YBEY, SYTL3, NCR3LG1, PDLIM1, NTNG2, KIAA1958, LLPH, MARVELD2, GPANK1, PLBD1, RYR1, CNDP2, FEZF2, GATM, PODXL2, NES, HSD17B3, ZNF879, SHISA2, MT1F, CCNA1, C20orf204, NRG3, COLGALT2, DDX31, SHQ1, VPS9D1, PDE10A, FCRLB, UNC13D, RPH3A, ADAMTSL4, OR56B1, SLIT2, NUPR1, MITD1, CCDC73, MEDAG, TGFB1, TSNAXIP1, CA12, TPST1, EZH2, EMB, CPNE7, FOXH1, DOCK2, PPP1R26, TP53TG3, VSIG10L, TRIM67, ACBD3, ESCO1, SOFU1, IQCH, MTMR6, FCGBP, BOLA3, IL10RA, MYLK, TTF2, CTSS, DNAJC12, NUP205, MDFIC, ZNF583, ACVRL1, OMA1, ADAM9, TBX15, NUAK1, SEMA7A, HOXB13, TIMM8B, SLC25A2, GREB1L, MTR, PRKACB, GRIN1, CCT4, LOXL1, PUS10, SSBP2, MIMS2, PIGU, MYORG, RBBP5, AMHR2, ZNF675, ABCB4, FSAF1, SACS, GRIN3A, CPSF6, ZNF610, NIBAN1, EIF5B, ZNF2, UBE3D, DNAAF19, IGFBP4, SOX9, TCEA2, CHST8, ADAMTSL1, DAB2IP, PDRG1, NOX5, CFAP263, BCL11B, KLC1, LLGL2, LHX6, VWF, MFSD11, MGLL, TMEM167B, PDCL3, NAT9, SECTM1, PMS1, BCAS1, LIME1, CARD9, MDM2, ETAA1, PRRT3, CEP76, QSOX2, SPI1, MAN1A2, TAS2R4, TRIM47, ITGAX, FHIP1A, ESPL1, CAMK2A, POU5F1, PLXDC2, CDK5, CTU1, PRUNE2, IFT88, IFT56, EHF, KIF12, MSANTD4, MIIP, AMIGO1, GPC6, GPR63, EVI5, RNF180, CHAC2, MRPS33, PROP1, SLC33A2, RSRP1, NRARP, DNAJC22, PSME4, PDE3A, FES, ZNF606, ATP6V0A4, ATG4C, POLE4, COL5A1, CFAP69, WWC1, NRAS, ZNF385A, KCNC4, ATG101, PRRT1, ZNF746, WFDC1, NFIB, NUB1, FBXL6, FAM161A, DTX1, BOP1, GSS, EPSTI1, SYCP2, SCG3, GPSM2, STMP1, RUVBL1, KYAT1, SCAI, ARHGEF19, NEURL1, RAB3C, FAM185A, ZNF423, FRAT1, WIPF3, KLHL35, LIN9, RBM15, LYG1, SYT15, RXYLT1, ANXA1, EML6, KBTBD7, FAT3, ZNF677, ACTG2, SRGN, KLHL17, C1QL4, CLK4, THEM4, ASH1L, GATA2, GAPDH, SOCS3, PRAME, ZNF469, NOTCH1, C11orf52, MCOLN3, DEMA1, LONRF2, UFC1, TSPAN33, B3GALNT2, MRPS18B, E2F1, FOXD2, RMND5B, COX7B, FAM178B, PDYN, POFUT1, SETX, TSPAN11, CFAP184, ULBP3, ARHGEF2, PRPF6, CERS3, INTU, NOS1AP, MOXD1, TMBIM4, SLC25A45, CKMT2, PTPN7, PDE8A, GPR21, TMEM132D, PHTF1, C16orf86, CTSE, FAM229B, VPS37D, TRIM33, HMCN1, TTC13, SLAMF7, DCTN1, IGFBP6, IFIT1, TDRKH, TBK1, PHLDA3, SYT6, SLC37A3, CGNL1, OSBPL2, DEGS1, VAMP1, RNLS, RNF138, WDR3, MYADM, THSD7A, IL23R, OR1J2, SUCLG1, OR9A2, MAPK9, SERPINB2, INSC, EHMT1, HIPK1, GPATCH4, SMO, MAMSTR, M1AP, CYP27B1, ADAMTS2, CDH7, IL33, CD79B, B4GALNT3, HDGF, DNASE1L2, JMJD6, TET3, CHMP2B, PDCD1LG2, SLC13A4, KIAA1191, BEST3, SLX9, ZYX, MR1, ZNF7, ZFP36L2, TLR6, INA, DRAM2, CD274, MED12L, TXLNA, SFXN1, RBM38, ADCK5, MAGI2, KIF26A, GLIPR2, MPV17L, CDYL2, PLAGL2, STARD13, PLPP4, DET1, ATP5F1E, NT5M, CDH4, LMOD3, DSN1, ZNF230, PTPN22, PFDN5, ZNF516, PTPRB, SPSB2, ODF2, ZC3H15, EIF2S2, PIK3AP1, ADRM1, NTN3, SERPINB8, FASN, SPAG4, CCDC82, UBN2, RHEBL1, NNMT, SLITRK3, SPINT1, WNT4, ATP6V0E2, UNC50, FBXW10, CAMK2N1, IRAK3, HTRA2, GFPT2, ZFAND4, ZNF682, ABCF1, ADGRV1, ZSCAN5A, SLITRK5, RFESD, ZNF843, EXOSC4, KCTD4, PYGO2, CTDP1, PPFIA2, MX2, SLC2A1, GPR37, TMOD1, CDK3, ARHGEF39, DDX20, NRG2, DUSP2, GNAT2, P3H1, SLC40A1, WDR54, MMP21, DNAH11, LILRB3, KLHL3, AGO3, SNED1, MIMS1, NCKAP1L, RNF207, SKA3, NEK6, ADGRL2, ANKRD12, KLF17, NELFE, TAF13, SUSD4, NUP58, ARID4B, OXER1, CDC42EP2, ELAPOR1, MTIF2, PTK6, ANKRD37, EFNB2, PGCKA1, SAPCD2, METTL1, PEG3, RNF125, B3GNT2, TNFSF13B, ZBTB48, PLAC8L1, CDK5RAP2, IL1B, ZNF532, EEF1A2, ELSPBP1, CEP126, RGS10, ADCK2, SLC16A1, PRPF38B, RUNDC3A, GNB3, GABBR2, SLC31A2, DRD2, ZNF282, FGF1, ST6GALNAC3, ZNF618, ANP32E, TACR1, LAD1, DNAI1, BAIAP3, BLOC1S3, RASEF, SOHLH2, TRAPPC8, MPZ, ASIC1, ATP8A1, RTL8B, S100A1, TPRKB, POMP, TPR, SET, USP15, MPDZ, OVGP1, S100A2, TRPM6, MCM9, LGTN, PHF3, HM13, CCDC40, EHBP1, CEP192, ZMYND19, SLC6A16, CPEB4, CCNL2, DRC8, DPH7, MMP8, NCF2, HEATR1, ZNF512B, GPR61, VSIR, GJA1, PDK4, WDR77, GJA3, DKK1, S100A16, SEMA4A, WNK2, RHOV, OAZ3, MCOLN2, RPAP2, ANPEP, MAN1A1, SLC22A4, SOD3, TXNDC9, INSYN2B, CLK2, PYM1, DIPK1B, SCN8A, GGT7, SLC38A8, MAPRE1, HINT2, CCN2, TTF1, CYC1, PPP1R3D, ALG10B, TMEM145, KIAA0825, GRPEL2, ARTN, ZNF667, DISP2, PELI1, MIXL1, PDE8B, ITGB3BP, CFAP73, SLC25A24, DYNC2H1, EMC1, KLHL27, PPP1R35, NPAS2, OLFML3, GGCX, USPL1, ROR1, ADORA1, SPRED2, OTUD7A, IER5L, PARD6A, KIF17, RGS19, MAP6, FAM107B, ADRA2A, TMEM45B, PGR, SYT5, SCAF11, C1QL1, KRT8, ALDH1L2, EBNA1BP2, ITPRIPL1, SLC12A8, NDUFB2, DOCK4, ZNF671, FZD8, BCL7A, MSX2, KDM3A, ATP8A2, TAF4, RINT1, SPATA13, CNTFR, TES, NIPSNAP3B, YEATS4, DUSP12, ABHD16B, PRDM11, CFAP57, TEX261, EOGT, ATP8B2, PTEN, EFCAB10, MFAP4, SLC4A8, ERLEC1, CLDN1, CD226, PAEP, NOP16, FGF14, CAPZA2, COL6A2, DOK1, FOXF1, GRM1, POU6F1, CKS1B, SLC26A1, ZNF695, RYBP, CPAP, CDH19, UBA3, COL20A1, CEPT1, SORT1, BCL9, FOXP4, LGALSL, NMRK1, CARD14, GSN, CSAD, C5, TRIM58, DTX3, TMEM204, TMEM63A, TLL2, ADSS2, STXBP3, PPFIA4, ENTR1, SSBP1, PARP15, ZNF783, WDR31, HNRNPR, TRIM24, MRTO4, PPCS, POT1, HGH1, AAAS, HDAC1, PDIA4, ZNF575, FLT4, OTOA, CACHD1, GINS4, KCNC3, PDCL, ZNF470, CLCN2, SNURF, TTC39B, RECQL4, FAM169A, OSER1, TRERF1, SLC17A6, SLC22A1, GABRP, TLR4, DIRAS3, HOMER2, RBPMS2, HHIPL1, SLCO1C1, TFEB, CDC26, PIGZ, S100A6, PCDHB6, DVL1, NRXN2, CDKN2B, EFCAB12, STN1, SMG5, ZNF543, NEURL1B, MPHOSPH10, RBM39, IGSF3, CNDP1, IGDCC3, CSDE1, FAM228A, ACTR3C, PCDH17, ZBTB26, LEFTY1, IFI44L, LHCGR, DPY19L2, DDIT3, BOD1, ZNF398, PHYKPL, BTBD8, TRUB2, XPOT, CDK8, AQP11, GJA5, SLCO2B1, WDR75, GCNT4, CNTN3, FAIM2, PAPSS2, USP1, PCDHB3, CCN1, SAC3D1, CCDC69, GPN2, EID3, SMCO3, SLC6A13, CHRM1, ST7L, SLC38A5, RASGEF1C, GABRG3, ZNF208, SLC67A2, PLA2G5, LETM2, AP3M2, CEP57, EBF3, ANO6, STC2, KEL, NETO2, COL11A1, COMMD7, ZNF251, POLE3, TPM2, SMAGP, GARIN5A, SDHAF4, TBC1D2, KIAA1217, HMGB1, ZNF43, OPRL1, GCSAML, VPS28, B3GALT5, ZNF655, RCOR2, ZCWPW1, YBX1, CDCA3, PSPC1, MRPL35, SFXN5, AHCTF1, ZNF90, GDPGP1, HELB, ST3GAL6, DNAH9, EVA1A, PUS7, ISG20, PGAP4, ATP5MK, RPL8, ZNF354B, GLE1, FBXW2, CFAP36, ERMAP, KCNA2, OTX1, SPACA6, ZNF253, RAMP2, TONSL, ATP23, FDPS, MAT2A, NUDT12, IVNS1ABP, HACD1, ATF7IP2, CNTN6, DEFB118, CALHM5, ZNF41, TIMCC, ZNF157, MGMT, CENPV, CYSRT1, MFN2, ZNF676, PPP4R3B, CXXC5, KCNN3, GLMN, FAM13C, ZNF71, SDE2, CXCL12, SSC5D, FAM3C, SPRTN, IGSF6, CARD8, EPHA2, DRC3, ARHGEF28, CTCFL, CNTNAP2, NBPF3, NME5, GNG4, LAMC1, CNTRL, SLC46A3, KREMEN2, SLC66A3, JRKL, SYN1, NFU1, THY1, PYCARD, FNDC1, LRRC24, ARL6IP5, PRKN, PHF19, OR10AD1, CADPS, SLC51A, ZNF493, BSPRY, PSMD6, ZC3HAV1L, SHCBP1, VAV3, AMPD2, NLRP3, CALHM2, CD58, ZNF430, LRRC49, TMEM26, FILIP1L, ARFGEF3, DAP3, ZNF461, TMUB1, TROAP, ARHGAP9, TMC6, CCDC88A, SNX29, FKBP1B, ZNF135, CHCHD1, EPHA3, AGBL2, GALNT6, PHYHD1, FLT1, ZFP37, ZNF789, MXRA8, DRC2, OLFM1, KIF4A, NAV2, SULT1A1, UCKL1, METTL25B, CSMD2, NASP, SLC41A1, ABCA6, ECE1, SUSD1, JHY, TMEM123, DTYMK, GRIP1, PTGES, MTNAP1, SKIDA1, BRAF, YTHDF1, ITK, UHMK1, GBE1, NOP2, VRK2, C8G, ZNF845, RASL11A, HTR1F, C1QTNF9, CCDC18, PHACTR3, SLC60A1, TTC31, XPO1, ZNF738, PSRC1, ODAD2, MDFI, ZNF487, RHEB, EPHB6, ISG20L2, KIF3B, AQP5, TMEM69, KLHL14, RGS11, COL16A1, SCIN, ID3, USP39, ELAVL2, IL1RAP, CLTB, PCOLCE, CDC42EP4, LMOD1, RAB31, NVL, EXOSC2, ZNF124, NECAB2, ZNF91, CUX1, CFAP43, NHP2, RPL22L1, TUBB1, PLN, TFB2M, NKAIN4, PIANP, CCHCR1, CREB3L4, ARFRP1, DRAXIN, SPOCK1, AUP1, TINAGL1, NYAP1, ZNF717, PNMA8A, PRKCB, TRAF1, CMTR2, PFDN2, SLC35D1, RARRES1, ZNF786, C1orf50, GOLT1A, NRGN, MYSM1, EPHB2, TMEM106B, KALRN, FNDC4, KHDC4, MMP24, DYNC2I2, EXOSC8, ZNF829, PKN3, PGP, IDNK, ABCA4, SLC16A3, FCRLA, RORA, ADAP1, NUP210, BPGM, QRFP, NAALADL2, FAM133A, RWDD4, SSX2IP, C2, PRR4, PRKCZ, RSBN1, TNC, TGFA, RFC3, ROCK1, PTGS1, GSTO2, HMGA2, ARFGAP1, SYT3, ZNF681, LMNTD2, XRCC4, TRIM51, PRDX1, WNT11, NICOL1, CP, MYPN, FAM217B, ACRBP, THAP3, RGS14, RPS21, CGN, ETFB, FMOD, TFAP2C, PPP1R13L, ZNF418, GLS2, SPOCK2, AKNA, COL9A3, APBA2, C1QTNF1, SLC25A52, HES2, MICAL2, SPOCD1, PALMD, TOR1B, ZNF454, SYT2, STMN3, CHRM5, ZNF793, MYADML2, ASPHD1, NTS, ESR1, TSHZ3, BIRC7, WDR97, GGPS1, CHRNB2, ARAP2, RHOF, AGK, PIN4, SRGAP1, KCP, MNS1, LYST, SH2D5, ITGA5, ZNF519, KCNH3, DNAI3, FAM227B, C12orf60, KIRREL1, ARRDC1, SYPL2, IQGAP3, YARS1, ZNF154, DLL1, MEGF9, STOM, GTF3A, SIMC1, FOXP1, IL6R, SERBP1, SLC4A2, KIF5A, MAPT, TTC16, CAMK2N2, SCX, ZNF875, NCAPH, CANX, E2F2, EDEM3, KCNQ2, B4GALNT1, GTSF1, TCERG1L, ELOVL4, SLC3A1, GFAP, CEP15, KRABD3, SLC5A8, CCDC14, N4BP2L2, TNPO3, OTUD1, RGS3, FITM2, CHL1, TRPV6, ANKMY1, PLIN2, RUFY1, NR4A1, TAFA2, ABCG4, CCT7, ZNF511, FAM171A1, BRCA2, ATG9B, NOPCHAP1, GABPB2, THOC3, RTF2, ZBTB12, LEMD1, EXTL1, HYDIN, FRS2, WNT5B, LRRC20, TMEM182, CSF1, TCOF1, SLC38A2, UBE2J2, CLDND1, CHPF2, AGAP2, NMNAT2, ATP5PB, FBXO41, CENPP, PPIH, SLC35G2, HCK, CES4A, COX20, NTNG1, SHOC1, PRAC2, MTG2, PSORS1C1, SGCE, MRRF, KCNN2, MGAM, RAPGEF5, TM6SF1, LCN12, ANO7, MRPL19, CYB5A, STAC, ADGRB2, MGAT4A, SPACA3, EIF4G3, LPAR3, DOCK8, STAMBP, RNMT, PHC2, CUL1, SLC17A9, FST, GJB6, NDN, PTCD3, MYO15B, KCNMB2, B3GNT4, ZNF436, SNX22, SSNA1, HAPLN3, SCNN1D, SV2B, PSMG3, MROH7, FAF2, BCL11A, GNAO1, SEMA4D, ATP13A4, PSMD5, LIN7B, FANK1, METTL25, SPRN, KCMF1, TUBB4B, SS18L1, FUT7, TMEM139, REXO4, PDLIM4, ZNF85, NOL4L, SPATC1L, FLI1, PRCD, CDK5RAP1, FGFBP3, MYLK3, HACD4, SHISA4, FMNL1, MBD4, BLID, PCDH9, AQP1, DDAH1, KIFC2, WHR1, MYO16, RNF6, SH2D6, CCL5, FAM149A, SH2D3C, BOK, TOX3, SLC25A26, DNMT3B, KIF2C, ING3, RTN4, MESP1, SVBP, PLK3, C1orf159, SAAL1, PPP1R1A, RET, NUAK2, NKX2-5, ZNF366, KIAA1549, DHRS12, ENAH, SLC34A3, NPM1, TSPAN1, KNDC1, BIN2, ZNF175, PGK1, AK8, HOXC8, GNAS, CCL18, DMGDH, UBA5, ERCC6L, CGGBP1, MAGEL2, SMAD9, IL34, MICB, MT1G, FBXL15, BCAS2, PLPPR5, PTPRH, LIPT2, ZNF697, STAC2, NTM, FOLH1, PFDN4, PBX3, GJB2, FOXE3, WDR72, TCF7L1, CHRNB4, AGAP3, PPP1R15B, N4BP3, TMEM86A, LRP2BP, BEAN1, ZNF775, SLC44A3, GTF3C4, LAPTM5, SH3YL1, MTHFD2, ARHGAP25, KDM7A, GCNA, ZSWIM5, NIPAL1, C2orf42, BTNL9, UIMC1, DDAH2, RND2, MMP12, GMEB2, ACSL5, RAE1, DSE, TMF1, PDIK1L, TYRP1, CTNNA2, CCDC107, PLGLB1, C1D, VCF1, MAN1B1, STRBP, ZNF257, CA11, KCNQ1, THOC7, ARSI, TACR2, NIBAN2, B9D2, STK10, SERP2, FASTK, HSPH1, GGTLC2, ISLR2, SMIM20, RHD, FAM241B, IRF5, PPP1R16A, AK7, PLPP7, GPR84, AMER2, CPED1, RNF149, SPOUT1, SLC45A2, GNPDA2, FEZ1, ITGB7, FUBP3, LOXL3, NUP107, PIK3R3, CMPK1, AURKA, MTF2, IL23A, NAT8, GJB1, GRIN2B, CYGB, SHF, FDXR, PRADC1, RAB3IP, TPX2, SPAG17, RSPH4A, PEG10, RASSF5, GOLGA1, FRMD4B, GAPVD1, ZIK1, AKAP19, ING5, UBE2E2, ULK2, CAPZA1, HK2, ZNF354A, TMED9, NOXA1, PROSER2, TNFRSF1B, AASDHPPT, MCM2, KICS2, MRPL9, FBXL14, SLC35F2, RPL7L1, B3GAT1, ZNF100, CYB561D1, PLB1, BTBD1, NPR1, PABPC3, ZNF514, ZNF217, ZNF431, NPPA, EIF4G1, PIP5K1A, RTEL1, NUDT14, TNNI1, ITGB4, PDE1B, ZNF492, C20orf144, MTERF2, PPP1R14A, IGSF10, PSMA7, ABCF2, NHERF1, FBXO15, SORCS2, CD5L, PLAT, NPTX2, C12orf56, PNPT1, ZFP28, ARMC2, ROPN1, RNF141, MLLT11, CCDC17, NTMT1, GPR3, PPP1R12B, CEL, AVPR1A, LDLRAP1, TIMM21, EPS8L1, C9orf43, HSF2BP, ZNF233, RAMAC, IL22RA1, HARBI1, CNOT2, NPHP4, FIBCD1, TMC8, ACER2, EXD3, WNT16, EEF1AKMT3, VWA1, CLDN16, MYB, PLCB2, ALDH1L1, PPL, HSPA6, CDH2, ARL4D, MANSC1, DACT3, PRRG4, NR6A1, GRIN2C, TMEM98, SPR, RAB20, ZNF212, MEX3A, ZNF570, MB21D2, ARMC3, MYL9, LDB2, SLC35E3, CACNA2D1, DEPDC1, HDGFL3, KBTBD8, SFRP1, TMEM17, TDRD1, CLDN20, MAGI3, ZNF267, PLEKHH2, SDSL, PROCR, CCT2, ID1, SAXO6, LYZ, CAPG, CCDC87, FUOM, CD74, ALG5, ZNF280A, RAG1, GALNT14, NINJ2, EPB41L1, CLDN19
Column: pone.0018369.s014.xls-SCNA_genes-Gene_information_and_cross-references; pone.0018369.s013.xls-SCNA_genes-Unnamed_0
Caption: 1,710 SCNA-genes affected by amplification or deletion (summarized in Table S2; complete dataset in **Table S3**)  Genomic and transcriptomic data for SCNA-genes in all seven melanoma cell lines. (XLS)  Click here for additional data file

Genes (227): CDH17, GRM6, GNG4, RPL32, NRAS, WWP2, GAPDH, CDK5, PTPN7, RGS14, ARF1, OPRL1, IKBKB, SSTR3, FRAT1, IRF7, CAPG, CDH12, SMURF1, CCND1, DUSP12, RASA4, GSN, AP2A2, SHC1, DRD3, CDC20, RAP1A, DRD4, ADORA1, CRKL, WNT3A, SFRP1, PCDH17, GPR37, FES, STAT2, DVL3, WNT11, WNT2B, ERBB4, TNFRSF1B, GRIN2C, NCOR2, PGK1, POLR1B, SSTR1, SCIN, NKD2, MAPK9, EPHA3, HSPA6, CHRM1, WNT9A, CDH4, UBE2E2, AFDN, ARPC1A, MAPK1, ADCY2, PRKCI, RPS27, CTNNA3, CDC26, TGFBR1, PIK3C2B, CDH18, FLT4, PSMD2, CLTB, GNB4, PSMD6, PSMC2, FGFR3, CAMK2A, PCDH15, LFNG, RAP1B, GNAO1, FGR, SSTR4, DRD5, UBE2L3, BRAF, KALRN, RGS10, HEY1, NCK1, CREB3, PTPN11, ARPC4, FGF14, FOXH1, FGF4, RAPGEF3, CAMK2G, PYGO2, CREB3L4, BCL9, JAK2, RPLP2, TRAF1, FGF3, TUBB1, GNB3, DAB2IP, SMAD9, SHANK2, FZD8, HTR1F, EFNB2, POLR2L, PLCG2, ACVR2B, DUSP2, DRD2, GNB2, MFNG, ACTG2, CCNA1, BPGM, TAF13, PRKAR1B, PIK3R3, KCNQ2, HDAC4, SSTR5, FGFR4, IMPDH1, EPHB6, PRKCZ, PPP2R2C, PAPSS2, TLN1, IL2RB, CDH2, DUSP1, MMP7, TRAF2, GRIN3A, POLR2J, RAB13, CLTA, CHRM4, CREB3L1, CREB3L2, DVL1, BCAR1, CBL, EFNA4, WNT7A, PEBP1, WNT4, NOTCH2, EIF4A2, SMARCD3, NR2C2, RGS11, FAT2, RAPGEF1, ACVRL1, EPHB3, FRS2, RPL37, WNT5B, CDKN2B, ACTA2, PLCB2, UBA3, EGFR, WNT16, ATP5PB, CHRM5, MAML1, ADRA2A, PSMD13, NECTIN1, UBE2J2, DUSP8, UBE2T, FGF1, RAF1, FLNC, GAB2, LEFTY1, NTNG1, CDH9, EIF4G1, TUBB4B, CDH19, GRIN2B, GNAI3, TH, BCKDHB, POLR2H, GRM7, PRKAG2, TLL2, AMHR2, ARPC1B, PRKAB2, HDAC1, EN2, PCDH9, SMARCA2, RAC2, CELSR2, EPHB2, TANK, RHOC, RGS12, ERBB3, PCCB, PIK3CA, PKN3, POLR2K, RGS19, SPIC, HRAS, NTNG2, ADCY1, SH2B2, ADORA3, PHLDB2, TGFB1, STAT6, CHRM2
Column: pone.0018369.s016.xls-Sheet1-genes
Caption: published datasets, only two genes, NRAS and BRAF, were present in all three (see **Table S5**)  List of genes contributing to pathway enrichment in three melanoma datasets. (XLS)  Click here for additional data file

Paper: PMC3072964
